Paper: PMC12325893
Gene lists read by software from the paper's tables and supplementary files (Rummagene). Names were converted to human gene symbols, whatever the organism studied; row order is not kept.

Column: FSN3-13-e70592.nxml-TABLE_4-Name
Genes (11): AKT1, GAPDH, HIF1A, ESR1, CASP3, SRC, TNF, IL6, ALB, PPARG, EGFR
